Paper: PMC3797874
Source: Rummagene, which extracts columns of genes from supplementary tables. Genes are given as human symbols even where the study used another organism, and not in the table's order.

Column: v1.xml-Table_1-Gene; v1.xml-Table_3-RP_Gene
Genes (5): RPS26, RPS17, RPS19, RPS24, RPL15
